Gene lists read by software from the paper's tables and supplementary files (Rummagene). Names were converted to human gene symbols, whatever the organism studied; row order is not kept.

Genes (8): CCND2 CYP11A1 TP53 CDK1 CDK2 CYP19A1 CCND1 GAPDH
Column: main.nxml-Table_1-Gene

Paper: PMC12752540
